Source: Rummagene, which extracts columns of genes from supplementary tables. Genes are given as human symbols even where the study used another organism, and not in the table's order.

Genes (1853): ABCA12, ABCC2, ABCG2, ACER2, ACKR3, ACOT1, ACOX2, ACTR6, ACTRT3, ACVR2B, ADAM12, ADAM19, ADAM32, ADAMTS10, ADAMTS7, ADAMTSL1, ADAMTSL4, ADAP1, ADAP2, ADARB1, ADAT2, ADAT3, ADCK5, ADCY7, ADGRB1, ADGRF4, ADGRG1, ADGRL1, ADHFE1, ADI1, ADM, ADM2, ADORA2A, ADORA2B, ADPRH, ADRA1B, AFG1L, AGBL2, AGBL5, AGMAT, AGR2, AGTR1, AIF1L, AK4, AK5, AKAP5, AKNAD1, ALDH1A3, ALDH3A1, ALDH8A1, ALG10, ALG10B, ALG5, ALKBH3, ALKBH4, ALKBH8, ALOX5AP, ALPK1, ALX4, AMHR2, AMIGO2, AMIGO3, AMPD3, ANGPT1, ANK1, ANK2, ANKAR, ANKRD1, ANKRD13B, ANKRD18B, ANKRD2, ANKRD30A, ANKRD30B, ANKRD55, ANKRD6, ANKS1B, ANKZF1, ANO5, ANP32E, ANPEP, ANXA3, ANXA6, ANXA8, ANXA8L1, AP3B2, AP4S1, APH1A, APH1B, APOBEC3B, APOBEC3C, APOH, APOL1, APOL3, APOL6, APOLD1, AQP7, ARHGAP19, ARHGAP22, ARHGAP28, ARHGAP31, ARHGEF16, ARHGEF40, ARL4C, ARL6IP1, ARMH4, ARPIN, ARRB1, ARSL, ARX, ASB18, ASB4, ASB9, ASIC1, ASMTL, ASNS, ASTN2, ATE1, ATF3, ATP10A, ATP11C, ATP5MF-PTCD1, ATP8A1, ATP9A, ATP9B, B3GALT5, B4GALNT4, B4GALT2, B4GAT1, BABAM2, BAHCC1, BAIAP2L1, BAIAP3, BANK1, BATF3, BBOF1, BCL2L11, BCL6, BCO1, BDH1, BDH2, BDKRB2, BDNF, BEAN1, BEST3, BICDL1, BICRAL, BIN1, BIVM, BMP2, BMP8A, BMPER, BNC2, BRCA1, BRD2, BRIP1, BRIX1, BRME1, BRSK1, BRSK2, BSN, BTBD8, BTG4, BTN3A1, BTN3A3, BUB1B, C10orf90, C11orf68, C11orf86, C15orf62, C17orf75, C19orf44, C19orf73, C1QTNF1, C1QTNF6, C1R, C1RL, C1S, C1orf159, C1orf226, C22orf23, C2orf66, C2orf76, C3orf18, CAB39L, CACNA1D, CACNA2D1, CACNA2D3, CACNB3, CACNG4, CACNG6, CACNG7, CAMK1D, CAP2, CAPN13, CAPN3, CAPS2, CARD11, CARD9, CARF, CASKIN1, CASP1, CASP4, CASZ1, CATSPER1, CATSPERG, CAV1, CBFA2T3, CBLN3, CBS, CBX4, CC2D1A, CC2D2A, CCDC102A, CCDC106, CCDC125, CCDC134, CCDC136, CCDC149, CCDC167, CCDC18, CCDC191, CCDC198, CCDC200, CCDC28B, CCDC34, CCDC40, CCDC7, CCDC74A, CCDC74B, CCDC80, CCDC85B, CCDC87, CCDC9B, CCHCR1, CCL2, CCL20, CCL26, CCN5, CCNB3, CCR10, CCR7, CD163L1, CD274, CD83, CDC23, CDC42EP1, CDC45, CDH1, CDH19, CDK18, CDK20, CDK3, CDK5, CDK5RAP2, CDKAL1, CDKL2, CDKN2D, CEBPZOS, CEMP1, CENPH, CENPI, CENPK, CENPS-CORT, CEP112, CEP20, CEP295NL, CEP41, CEP57, CERS1, CERS4, CFAP119, CFAP20DC, CFAP251, CFAP46, CFAP69, CFAP70, CFLAR, CGB5, CGB7, CGB8, CHCHD7, CHD1L, CHD3, CHD5, CHDH, CHIC1, CHMP1B, CHRAC1, CHRM4, CHRNB1, CHST14, CHST2, CHURC1, CHURC1-FNTB, CILK1, CIMAP1B, CIP2A, CKB, CKLF-CMTM1, CLCF1, CLCN4, CLDN2, CLDN23, CLDN9, CLEC4A, CLHC1, CLIP3, CLIP4, CLMP, CLPP, CLSTN2, CLSTN3, CLTRN, CLVS1, CMPK2, CMTM1, CMYA5, CNBD2, CNFN, CNIH3, CNN2, CNNM2, CNNM4, CNRIP1, CNTLN, CNTNAP1, COA3, COCH, COL16A1, COL17A1, COL8A1, COLEC11, COLGALT2, COQ3, COQ8B, CORIN, CORO1A, CORO2B, CORO6, CORO7-PAM16, COXFA4L3, CPLX1, CPLX2, CPQ, CPSF2, CRACR2B, CREB3L4, CREG2, CRLF2, CRPPA, CRYBG1, CRYZ, CSDC2, CSGALNACT1, CSKMT, CSNK2A3, CTDSPL, CTH, CTHRC1, CTNND2, CTPS2, CTRL, CTSH, CTSS, CXCL1, CXCL16, CXCL3, CXCL8, CYB561, CYB5R2, CYGB, CYP24A1, CYP26A1, CYP27A1, CYP46A1, CYP4F3, CYTH4, DAAM1, DACT3, DARS1, DARS2, DAW1, DBNDD1, DBNDD2, DCDC2, DCLRE1A, DCP1B, DCXR, DDB2, DDIT3, DDN, DDR1, DDX60, DDX60L, DEFB107B, DENND1B, DFFB, DGAT1, DGKD, DGKG, DGLUCY, DHRS11, DHRS2, DHRS3, DHRSX, DIO2, DIPK1B, DIPK2A, DISC1, DISP2, DISP3, DIXDC1, DKK1, DLG3, DLG4, DLL4, DLX1, DMBT1, DMBX1, DMTN, DNAAF10, DNAAF19, DNAAF4, DNAAF5, DNAH5, DNAH7, DNAI3, DNAI4, DNAJA4, DNAJC12, DNAJC17, DNAJC22, DNAJC7, DNM3, DNMT3B, DOCK2, DOK3, DOK4, DONSON, DOP1B, DPH5, DPH6, DPP4, DPYSL3, DPYSL5, DRC9, DRD1, DRP2, DSC2, DSEL, DSN1, DTNBP1, DTX3, DTX3L, DUS2, DUS4L, DUSP9, DUX4, DYNC2LI1, DZIP1L, E2F2, E2F8, EBF4, EBI3, ECM1, ECM2, ECT2, EDA2R, EDARADD, EDN1, EEF1AKMT2, EEF1AKMT3, EEIG1, EFCAB11, EFCAB7, EFHB, EFNB2, EFNB3, EGLN3, EHD3, EID3, EIF2D, EIF4EBP2, ELF3, ELFN2, ELK3, ELMO1, ELMO3, ELMOD2, ELMOD3, ELOVL2, EMB, EMG1, EN1, ENKD1, ENO4, EPB41L1, EPHB6, EPHX4, ERAP2, ERCC8, EREG, ERF, ERLN, ERMARD, ESR1, ESYT3, ETAA1, ETNK2, ETV7, EVA1B, EVI2A, EVI2B, EXD2, EXOSC8, EXPH5, EYA2, F13A1, F3, FA2H, FAAP24, FADS2, FAM131C, FAM149A, FAM161B, FAM171A1, FAM171B, FAM187A, FAM194C, FAM204A, FAM216A, FAM222A, FAM234A, FAM43A, FAM47E-STBD1, FAM78A, FAM89B, FAM9B, FANCD2, FANCG, FANCI, FAR2, FAS, FAXC, FBLIM1, FBXO27, FBXO33, FBXO36, FBXO4, FBXO41, FBXO43, FBXO6, FBXW10, FCGR1A, FCHO1, FERMT1, FERRY3, FGF18, FGFR3, FGL1, FHL3, FIBCD1, FIGNL2, FIRRM, FLI1, FLRT1, FLT3LG, FMC1-LUC7L2, FMN1, FMNL1, FMNL3, FNDC10, FNDC4, FNDC5, FOS, FOXA2, FOXL1, FOXM1, FOXO3B, FOXQ1, FPR1, FRA10AC1, FRMD4A, FRMD4B, FSBP, FSD1, FSIP2, FST, FSTL5, FTL, FUNDC1, FUT1, FUZ, FYB1, FYCO1, FYN, FZD7, FZD9, GABRA5, GALC, GALNT16, GALNT6, GALNT9, GALNTL6, GANC, GAR1, GAREM2, GARNL3, GATB, GBP1, GBP2, GBP3, GDF6, GDPD3, GDPD5, GFAP, GFI1, GGN, GGT5, GINS2, GJA3, GJB2, GLCCI1, GLI1, GLIPR1, GLP2R, GLT8D1, GLTPD2, GNG4, GOLGA8Q, GOSR1, GPER1, GPNMB, GPR141, GPR146, GPR160, GPR161, GPR162, GPR19, GPR27, GPR3, GPR39, GPR68, GPRASP2, GPRIN2, GPSM3, GRB7, GRHL1, GRID1, GRIK2, GRIN2B, GRM4, GSAP, GSTM4, GTF2IRD2, GTF3C6, GUCA1B, GUF1, GYG2, H1-0, H1-10, H1-2, H1-3, H1-4, H2AC11, H2AC13, H2AC14, H2AC15, H2AC18, H2AC19, H2AC25, H2AC6, H2AX, H2BC11, H2BC12, H2BC15, H2BC17, H2BC18, H2BC21, H2BC26, H2BC5, H3-3B, H3C10, H3C13, H3C14, H3C15, H3C2, H3C4, H3C6, H4C12, H4C14, H4C15, H4C16, H4C5, H4C8, H4C9, HACD4, HACL1, HAP1, HAS2, HAUS1, HAUS5, HAVCR1, HBQ1, HCAR2, HDAC8, HDGF, HERC6, HERPUD1, HES6, HEXD, HEXIM1, HEXIM2, HFE, HHIP, HHIPL2, HINT3, HIRIP3, HLA-DOB, HMGA2, HMOX1, HNF1B, HNF4G, HNRNPA1, HNRNPA3, HNRNPD, HOGA1, HOMER3, HOXA13, HOXA4, HOXA6, HOXA7, HOXB13, HOXB2, HOXC4, HOXC8, HOXC9, HPCAL4, HPGD, HPX, HR, HRCT1, HS3ST3B1, HSD11B1, HSD11B2, HSD17B3, HSD3B7, HSF2BP, HSPA1L, HSPE1-MOB4, HTR1D, HTR2B, IBA57, ICA1L, ICAM3, ICE2, IER3IP1, IFI44, IFI44L, IFIH1, IFITM10, IFNLR1, IFRD2, IFT81, IGDCC4, IGF2, IGF2BP3, IGFBP1, IGFL4, IGFN1, IGSF1, IKBKE, IKZF4, IL11, IL15RA, IL17RE, IL18R1, IL20RB, IL22RA1, IL24, IL27RA, IL31RA, IL32, IL4I1, IL6, IL7R, IMMP1L, INAFM1, INAVA, INHA, INHBA, INO80D, INPP4B, INPP5J, INSYN2B, INTS14, INTS3, INTU, IP6K3, IPO11, IPO8, IQCE, IQCH, IRAK1BP1, IRF7, IRX2, ISG20, ITGAM, ITGB3, ITGB3BP, ITGB6, ITGBL1, ITPA, IVNS1ABP, IZUMO4, JADE2, JAZF1, JHY, JPH2, JPH3, JUND, JUP, KALRN, KANK3, KAT2A, KATNAL1, KCNAB3, KCNB1, KCNC3, KCNE5, KCNF1, KCNH1, KCNH2, KCNIP3, KCNJ2, KCNK3, KCNK7, KCNMA1, KCNN1, KCNN4, KCNQ3, KCTD1, KCTD15, KCTD4, KDM4D, KIAA0753, KIAA1549L, KIAA1614, KIF12, KIF17, KLF11, KLF15, KLF2, KLHDC7A, KLHDC8B, KLHL13, KLHL21, KLHL24, KNTC1, KPNA7, KRABD3, KREMEN2, KRT15, KRT222, KRT34, KRT80, KSR2, LAMB1, LAMB3, LAMC3, LANCL3, LARGE1, LAT, LAT2, LBH, LBHD1, LBX2, LCA5L, LEAP2, LEPROT, LGALSL, LHX4, LIAT1, LIF, LIMD2, LIME1, LIMK1, LIN28B, LIN9, LINGO1, LMAN2L, LMF1, LMNTD2, LMO2, LMTK3, LNP1, LONRF3, LPAR1, LPAR3, LPXN, LRCH4, LRFN1, LRRC39, LRRC40, LRRC45, LRRC49, LRRC4B, LRRC66, LRRCC1, LRRIQ1, LRRK2, LRRN2, LSM11, LSM5, LTB4R2, LTBP1, LTBP2, LVRN, LY6K, LYG1, LYPD1, LYSMD1, LZTS3, MACROD2, MACROH2A2, MAGED4B, MAGIX, MAGOHB, MALL, MANSC1, MAP1A, MAP1LC3B, MAP2, MAP2K6, MAP3K10, MAP3K5, MAP7, MAPK11, MAPK3, MARCKSL1, MBOAT2, MBTPS2, MCAM, MCCC1, MCIDAS, MCM2, MCM5, MCM8, MCPH1, MDFIC, MDGA1, MED24, MEGF6, MEIOB, MEIOC, MESP1, MEST, MET, METAP1D, METRNL, METTL18, METTL4, METTL5, MEX3A, MGAT3, MGAT4A, MGAT5B, MGLL, MICAL2, MINDY4, MISO1, MISP, MITF, MIX23, MKS1, MLANA, MLKL, MLLT11, MLLT6, MME, MMP14, MMP19, MMP24, MMRN2, MMS22L, MN1, MND1, MNS1, MOB3B, MOCOS, MOK, MORC4, MORN4, MPP2, MPP4, MPP7, MPZ, MR1, MRNIP, MRPL11, MRPL23, MRPL3, MRPS15, MSANTD3, MSI2, MST1R, MTA3, MTBP, MTCL3, MTHFSD, MTMR1, MTMR11, MTMR2, MTMR8, MTRF1, MTX3, MUC5AC, MUTYH, MVB12A, MVB12B, MXD1, MYADML2, MYB, MYBL1, MYCL, MYD88, MYEOV, MYLIP, MYLK, MYO18A, MYO1D, MYO5B, MYO5C, MYOM3, MYPN, MYRF, MYSM1, MYZAP, NAGPA, NANOS1, NAPSA, NATD1, NAV1, NAV3, NCF2, NCKAP5, NDC1, NDUFS2, NEB, NECAB2, NECTIN1, NEK3, NELFCD, NEU1, NEURL2, NEXN, NFATC2, NGEF, NGFR, NHERF1, NHLRC3, NHSL3, NICN1, NID1, NIM1K, NIPAL4, NKX2-5, NLRC4, NLRP1, NLRX1, NME1-NME2, NME6, NNMT, NNT, NODAL, NOL4L, NOS1AP, NOSTRIN, NOTUM, NOX5, NPEPL1, NPR2, NPR3, NPY4R, NR1H3, NR5A2, NRARP, NREP, NRG1, NRP1, NSD1, NSMCE1, NTPCR, NTRK3, NTSR1, NUBPL, NUDT13, NUDT17, NUDT2, NUP107, NUP205, NUTM2D, NUTM2E, NXF1, NYAP1, OAS1, OAS3, OBSCN, OBSL1, OCEL1, ODAD3, OGDH, OLFML2A, OMA1, OMG, OOEP, OPRL1, OR2B6, OSBPL6, OSCP1, OSGIN1, OTUB2, OTX1, OXTR, P2RX5, P2RY6, PACSIN3, PADI1, PADI3, PAG1, PAIP2B, PAK3, PALD1, PALM, PANX2, PAPPA, PAQR9, PARP10, PARP14, PARP2, PARP3, PARP9, PATJ, PAX2, PAX7, PBK, PBX1, PBX2, PC, PCDH1, PCDH11Y, PCDH19, PCDHA10, PCDHAC1, PCDHB11, PCDHB14, PCDHB5, PCDHB6, PCDHGA6, PCDHGB1, PCDHGC3, PCED1B, PCLAF, PCOLCE, PCSK4, PCYT2, PDCD1LG2, PDE10A, PDE1C, PDE4B, PDE6G, PDE7B, PDE9A, PDGFB, PDK2, PDLIM2, PEAK1, PEAR1, PEF1, PEG10, PELI1, PEMT, PER2, PEX3, PEX39, PFAS, PFN2, PGGHG, PGM2L1, PHF11, PHF19, PHF2, PIANP, PICK1, PIERCE1, PIERCE2, PIGB, PIGC, PIGP, PIGV, PIH1D2, PILRA, PILRB, PIM3, PITPNC1, PITPNM3, PKMYT1, PKP3, PLAAT4, PLAC8, PLAT, PLAU, PLB1, PLCB1, PLCB2, PLCG2, PLCL2, PLEKHA4, PLEKHA6, PLEKHA7, PLEKHG4, PLEKHG5, PLPPR3, PLXNA2, PLXNA3, PLXNB1, PLXNB3, PMEPA1, PNMA8A, PNPLA2, PNPLA4, PNPLA8, PNRC1, POC1B, POC1B-GALNT4, PODNL1, POGLUT3, POLE2, POLR2A, PPAN-P2RY11, PPARA, PPFIBP2, PPIL1, PPIP5K2, PPM1E, PPM1L, PPP1R13L, PPP1R14A, PPP1R14C, PPP1R9A, PPWD1, PRDM1, PRDM10, PRDM13, PRDM5, PRICKLE2, PRIM1, PRKAR2B, PRKCE, PRKG1, PRKG2, PRKN, PRMT2IP, PRMT3, PRORP, PRPF40B, PRR29, PRR5L, PRSS12, PRSS23, PRTFDC1, PRXL2A, PSMA8, PSMB9, PTGER2, PTGES3L-AARSD1, PTGFRN, PTGS1, PTK2B, PTK6, PTK7, PTPA, PTPN6, PTX3, PUM3, PWP2, PXDNL, PYGM, PYROXD1, QNG1, QRSL1, RAB15, RAB20, RAB26, RAB27A, RAB28, RAB29, RAB39A, RAB3A, RAB3IL1, RAB40A, RAB40AL, RAC2, RAC3, RAD18, RAD50, RAD51, RAD51AP1, RAD51B, RAD51D, RAET1E, RAET1G, RAP1GAP, RAP1GAP2, RAPGEF4, RAPGEFL1, RARB, RARG, RASA4B, RASGEF1A, RASGRF2, RASGRP3, RASL11A, RASSF10, RASSF2, RASSF5, RASSF9, RBBP9, RBL1, RBL2, RBM14, RBM41, RBMS3, RBMXL1, RBP4, RBP5, RBPMS2, RCAN1, RCBTB2, RCC1L, RCHY1, RCOR2, RDH10, RELL1, RFC4, RFESD, RGS19, RGS20, RGS9, RHBDL1, RHOB, RHOBTB1, RHOV, RIBC2, RIGI, RIMS4, RIN2, RIN3, RMI2, RNASEH2B, RNF103-CHMP3, RNF157, RNF170, RNF182, RNF214, RNF32, RNF43, RNLS, ROM1, ROR2, ROS1, RPH3A, RPH3AL, RPL17-C18orf32, RPS10-NUDT3, RPS6KA2, RSPH3, RTL5, RTN4IP1, RUNX3, S100A2, S100A3, S100A5, S1PR2, S1PR3, SALL1, SALL2, SAMD11, SAMD13, SAMD15, SAMD9L, SANBR, SASS6, SAT1, SBF2, SCAND3, SCARA3, SCG2, SCG5, SCLT1, SCNN1A, SCRN2, SDC2, SDCBP2, SELPLG, SEMA3A, SEMA4C, SEMA4G, SEMA6B, SEMA6C, SENP1, SENP3, SENP7, SENP8, SERF1A, SERPINB7, SERPINH1, SERPINI1, SERTAD1, SESN3, SFT2D3, SFXN4, SGCD, SGCE, SGK2, SGO1, SGPP2, SH3BP1, SH3GL2, SH3TC1, SH3YL1, SHANK2, SHC2, SHISA4, SHISAL1, SIM2, SIRPA, SIRT4, SKI, SKIDA1, SLAMF7, SLAMF8, SLC10A4, SLC10A7, SLC12A8, SLC13A3, SLC14A1, SLC16A4, SLC16A6, SLC16A7, SLC17A7, SLC1A3, SLC22A3, SLC25A13, SLC25A26, SLC25A35, SLC25A43, SLC26A4, SLC27A3, SLC29A2, SLC2A12, SLC2A13, SLC30A3, SLC35A1, SLC35G1, SLC37A1, SLC37A2, SLC3A1, SLC43A3, SLC45A3, SLC4A3, SLC4A4, SLC4A5, SLC5A2, SLC60A1, SLC6A13, SLC6A8, SLC8A1, SLC9A1, SLC9A8, SLCO1B3, SLFN5, SLIT2, SLITRK5, SLX1B, SMAD3, SMARCAL1, SMARCD3, SMARCE1, SMC2, SMCHD1, SMIM11, SMKR1, SMO, SMPD3, SMYD5, SNAI1, SNAPC2, SNX10, SOCS1, SOCS2, SORBS1, SORBS3, SORCS2, SOX2, SP140, SPANXB1, SPATA31H1, SPATA6L, SPC24, SPC25, SPEG, SPOCD1, SPOCK1, SPRED3, SPRYD4, SPTB, SPTBN2, SPTBN5, SPTLC3, SQSTM1, SREK1IP1, SRPX2, SRRM3, SRXN1, SSH3, ST6GAL1, ST6GAL2, STAMBPL1, STAR, STARD4, STARD9, STAT4, STAT6, STIMATE-MUSTN1, STK33, STK36, STMN3, STOML2, STOX1, STRA6, STX1B, STYK1, SULT1A1, SUSD5, SUSD6, SUV39H1, SYCE1L, SYCE2, SYCP2, SYCP3, SYDE1, SYN1, SYNC, SYNE1, SYNGR1, SYP, SYT17, SYT5, SYT7, SYTL2, SYTL3, TACR2, TAF9, TANGO6, TAPBP, TAPBPL, TARS2, TARS3, TATDN3, TBC1D19, TBC1D22A, TBC1D32, TBC1D3E, TBC1D5, TBKBP1, TBL1XR1, TBX1, TBXAS1, TCAF2, TCEA2, TCF4, TCF7L1, TCIM, TCN2, TCOF1, TCTN2, TDRD3, TDRD6, TEAD2, TENT5C, TERT, TESC, TESK2, TESMIN, TET1, TET3, TEX11, TEX14, TEX9, TFEB, TFR2, TG, TGFB1I1, TGFB2, TGFBI, TGIF2, THAP8, THAP9, THBD, THBS3, THRA, THTPA, TIGD2, TIGD3, TIGD4, TIGD5, TIMCC, TIMD4, TIMM21, TJP2, TLCD4, TLE2, TLL1, TLL2, TLR1, TLR3, TLR4, TM4SF18, TM4SF19, TM7SF2, TMC5, TMC6, TMCO4, TMEM106A, TMEM107, TMEM119, TMEM121, TMEM132B, TMEM139, TMEM143, TMEM144, TMEM156, TMEM168, TMEM169, TMEM17, TMEM184A, TMEM198, TMEM218, TMEM225B, TMEM237, TMEM238, TMEM265, TMEM266, TMEM267, TMEM37, TMEM38A, TMEM44, TMEM54, TMEM62, TMEM63A, TMEM67, TMEM74B, TMEM81, TMEM94, TMEM98, TMTC2, TMTC4, TNFAIP2, TNFAIP6, TNFRSF10C, TNFRSF10D, TNFRSF13C, TNFRSF25, TNFRSF9, TNFSF12, TNFSF12-TNFSF13, TNFSF13, TNFSF9, TNS2, TNS3, TNS4, TOB1, TOM1, TOMM40L, TOPBP1, TOX, TP53I11, TPD52L1, TPM4, TPPP, TPRG1, TRAF1, TRAF5, TRAF6, TRANK1, TRERF1, TREX2, TRHDE, TRIB2, TRIB3, TRIM36, TRIM45, TRIM46, TRIM62, TRIM67, TRIML2, TRIP13, TRIP6, TRMO, TRMT61B, TRPA1, TRPM2, TRPM6, TRPM8, TRPV2, TSEN15, TSEN2, TSGA10, TSLIG3C, TSPAN10, TSPAN12, TSSK6, TTC27, TTC7B, TTLL1, TTLL6, TUBB3, TUBB4B, TUFT1, TXK, TXNRD1, TXNRD2, TYRO3, UBE2E1, UBXN11, UBXN8, UCN, UFSP2, UGT1A1, UGT1A4, UGT1A6, UGT2B7, ULBP3, UNC13D, UNC50, UNC5B, UPK1A, USP13, USP21, USP24, USP40, USP43, USP6, UTP18, UTP20, VAMP1, VAV3, VAX1, VCAM1, VCAN, VDR, VEGFB, VEGFC, VIL1, VMAC, VPS35L, VPS50, VPS52, VRK1, VSX1, VWA5B2, VXN, WDHD1, WDR35, WDR76, WIPF1, WNT10B, WNT3, WNT5A, WT1, WWC1, XDH, XPOT, XRCC4, YPEL1, ZBED2, ZBTB12, ZBTB2, ZBTB20, ZBTB3, ZBTB32, ZBTB4, ZBTB47, ZBTB7B, ZCCHC24, ZCCHC4, ZFAT, ZFP36, ZFP37, ZFYVE1, ZG16B, ZGLP1, ZGRF1, ZKSCAN2, ZMAT1, ZMYM3, ZMYND8, ZNF112, ZNF114, ZNF132, ZNF169, ZNF219, ZNF229, ZNF280A, ZNF300, ZNF32, ZNF358, ZNF367, ZNF385A, ZNF395, ZNF396, ZNF418, ZNF43, ZNF432, ZNF467, ZNF469, ZNF483, ZNF484, ZNF507, ZNF514, ZNF519, ZNF532, ZNF573, ZNF586, ZNF616, ZNF618, ZNF688, ZNF689, ZNF692, ZNF710, ZNF732, ZNF747, ZNF750, ZNF792, ZNF827, ZNF837, ZNF839, ZP3, ZSWIM6, ZWILCH, ZWINT, ZXDA
Column: CTM2-12-e718-s001.xlsx-Table_S2-Table_S2_related_the_JQ1_signatures_in_Figure_2
Caption: RNA‐seq results of A549 treated with vehicle or JQ1(2 μM) for 24 h (Table **S2**)  Table S2 Gene lists related to the JQ1 signatures  Click here for additional data file

Genes (199): ADAR, APOL6, ARID5B, ARL4A, AUTS2, B2M, BANK1, BATF2, BPGM, BST2, BTG1, C1R, C1S, CASP1, CASP3, CASP4, CASP7, CASP8, CCL2, CCL5, CCL7, CD274, CD38, CD40, CD69, CD74, CD86, CDKN1A, CFB, CFH, CIITA, CMKLR1, CMPK2, CMTR1, CSF2RB, CXCL10, CXCL11, CXCL9, DDX60, DHX58, EIF2AK2, EIF4E3, EPSTI1, FAS, FCGR1A, FGL2, FPR1, GBP4, GBP6, GCH1, GPR18, GZMA, HELZ2, HERC6, HIF1A, HLA-A, HLA-B, HLA-DMA, HLA-DQA1, HLA-DRB1, HLA-G, ICAM1, IDO1, IFI27, IFI30, IFI35, IFI44, IFI44L, IFIH1, IFIT1, IFIT2, IFIT3, IFITM2, IFITM3, IFNAR2, IL10RA, IL15, IL15RA, IL18BP, IL2RB, IL4R, IL6, IL7, IRF1, IRF2, IRF4, IRF5, IRF7, IRF8, IRF9, ISG15, ISG20, ISOC1, ITGB7, JAK2, KLRK1, LAP3, LATS2, LCP2, LGALS3BP, LY6E, LYSMD2, MARCHF1, MT2A, MTHFD2, MVP, MX1, MX2, MYD88, NAMPT, NCOA3, NFKB1, NFKBIA, NLRC5, NMI, NOD1, NUP93, OAS2, OAS3, OASL, OGFR, P2RY14, PARP12, PARP14, PDE4B, PELI1, PFKP, PIM1, PLA2G4A, PLSCR1, PML, PNP, PNPT1, PSMA2, PSMA3, PSMB10, PSMB2, PSMB8, PSMB9, PSME1, PSME2, PTGS2, PTPN1, PTPN2, PTPN6, RAPGEF6, RBCK1, RIGI, RIPK1, RIPK2, RNF31, RSAD2, RTP4, SAMD9L, SAMHD1, SECTM1, SELP, SERPING1, SLAMF7, SLC25A28, SOCS1, SOCS3, SOD2, SP110, SPPL2A, SRI, SSPN, ST3GAL5, ST8SIA4, STAT1, STAT2, STAT3, STAT4, TAP1, TAPBP, TDRD7, TMT1B, TNFAIP2, TNFAIP3, TNFAIP6, TNFSF10, TOR1B, TRAFD1, TRIM14, TRIM21, TRIM25, TRIM26, TXNIP, UBE2L6, UPP1, USP18, VAMP5, VAMP8, VCAM1, WARS1, XAF1, XCL1, ZBP1, ZNFX1
Column: CTM2-12-e718-s001.xlsx-Table_S2-Unnamed_5
Caption: RNA‐seq results of A549 treated with vehicle or JQ1(2 μM) for 24 h (Table **S2**)  Table S2 Gene lists related to the JQ1 signatures  Click here for additional data file

Genes (743): ACTR10, ACTR1A, ACTR1B, AHCYL1, AKT1, AKT2, AKT3, ANAPC1, ANAPC10, ANAPC11, ANAPC13, ANAPC2, ANAPC4, ANAPC5, ANAPC7, AP1B1, AP1G1, AP1M1, AP1M2, AP1S1, AP1S2, AP1S3, AP2A1, AP2A2, AP2B1, AP2M1, AP2S1, AREL1, ARF1, ARIH2, ASB1, ASB10, ASB11, ASB12, ASB13, ASB14, ASB15, ASB16, ASB17, ASB18, ASB2, ASB3, ASB4, ASB5, ASB6, ASB7, ASB8, ASB9, ATG7, B2M, BCAP31, BCL10, BLK, BLMH, BLNK, BTBD1, BTBD6, BTK, BTLA, BTN1A1, BTN2A1, BTN2A2, BTN3A1, BTN3A2, BTN3A3, BTNL2, BTNL8, BTNL9, BTRC, C3, CALM1, CALR, CANX, CAPZA1, CAPZA2, CAPZA3, CAPZB, CARD11, CBLB, CBLL2, CCNF, CD101, CD14, CD160, CD19, CD1A, CD1B, CD1C, CD1D, CD200, CD200R1, CD207, CD209, CD22, CD226, CD247, CD274, CD28, CD300A, CD300C, CD300E, CD300LB, CD300LD, CD300LF, CD300LG, CD33, CD34, CD36, CD3D, CD3E, CD3G, CD4, CD40, CD40LG, CD74, CD79A, CD79B, CD80, CD81, CD86, CD8A, CD8B, CD96, CD99, CDC16, CDC20, CDC23, CDC26, CDC27, CDC34, CDC42, CDH1, CENPE, CHUK, CLEC2B, CLEC2D, CLEC4G, CLTA, CLTC, COL17A1, COL1A1, COL1A2, COL2A1, COL3A1, COLEC12, CRTAM, CSK, CTLA4, CTSA, CTSB, CTSC, CTSD, CTSE, CTSF, CTSH, CTSK, CTSL, CTSO, CTSS, CTSV, CUL1, CUL2, CUL3, CUL5, CUL7, CXADR, CYBA, CYBB, DAPP1, DCAF1, DCTN1, DCTN2, DCTN3, DCTN4, DCTN5, DCTN6, DET1, DNM1, DNM2, DNM3, DTX3L, DYNC1H1, DYNC1I1, DYNC1I2, DYNC1LI1, DYNC1LI2, DYNLL1, DYNLL2, DZIP3, ELOB, ELOC, ENAH, ERAP1, ERAP2, EVL, FBXL12, FBXL13, FBXL14, FBXL15, FBXL16, FBXL18, FBXL19, FBXL20, FBXL22, FBXL3, FBXL4, FBXL5, FBXL7, FBXL8, FBXO10, FBXO11, FBXO15, FBXO17, FBXO2, FBXO21, FBXO22, FBXO30, FBXO31, FBXO32, FBXO4, FBXO40, FBXO41, FBXO44, FBXO6, FBXO7, FBXO9, FBXW10, FBXW11, FBXW12, FBXW2, FBXW4, FBXW5, FBXW7, FBXW8, FBXW9, FCGR1A, FCGR2B, FCGR3A, FKBP1A, FYB1, FYN, FZR1, GAN, GLMN, GRAP2, GRB2, HACE1, HCST, HECTD1, HECTD2, HECTD3, HECW2, HERC1, HERC2, HERC3, HERC4, HERC5, HERC6, HLA-A, HLA-B, HLA-C, HLA-DMA, HLA-DMB, HLA-DOA, HLA-DOB, HLA-DPA1, HLA-DPB1, HLA-DQA1, HLA-DQA2, HLA-DQB2, HLA-DRA, HLA-DRB1, HLA-DRB3, HLA-DRB4, HLA-DRB5, HLA-E, HLA-F, HLA-G, HRAS, HSPA5, HUWE1, ICAM1, ICAM2, ICAM3, ICAM4, ICAM5, ICOS, ICOSLG, IFI30, IFITM1, IKBKB, IKBKG, INPP5D, ITCH, ITGA4, ITGAL, ITGAV, ITGB1, ITGB2, ITGB5, ITGB7, ITK, ITPR1, ITPR2, ITPR3, JAML, KBTBD13, KBTBD6, KBTBD7, KBTBD8, KCTD6, KCTD7, KEAP1, KIF11, KIF15, KIF18A, KIF20A, KIF22, KIF26A, KIF2A, KIF2B, KIF2C, KIF3A, KIF3B, KIF3C, KIF4A, KIF4B, KIF5A, KIF5B, KIFAP3, KIR2DL1, KIR2DL3, KIR2DL4, KIR3DL1, KIR3DL2, KLC1, KLC2, KLC3, KLC4, KLHL11, KLHL13, KLHL2, KLHL20, KLHL21, KLHL22, KLHL25, KLHL3, KLHL41, KLHL42, KLHL5, KLHL9, KLRB1, KLRC1, KLRD1, KLRF1, KLRG1, KLRK1, KRAS, LAG3, LAIR1, LAIR2, LAT, LCK, LCP2, LGMN, LILRA1, LILRA2, LILRA4, LILRA5, LILRA6, LILRB1, LILRB2, LILRB3, LILRB4, LILRB5, LMO7, LNPEP, LNX1, LONRF1, LRR1, LRRC41, LRSAM1, LTN1, LY96, LYN, MADCAM1, MALT1, MAP3K14, MAP3K7, MAP3K8, MAPKAP1, MEX3C, MGRN1, MIB2, MICB, MKRN1, MLST8, MRC1, MTOR, MYD88, MYLIP, NCF1, NCF2, NCF4, NCK1, NCR1, NCR2, NCR3, NCR3LG1, NECTIN2, NEDD4, NEDD4L, NFATC1, NFATC2, NFATC3, NFKB1, NFKBIA, NFKBIB, NFKBIE, NPDC1, NPEPPS, NRAS, ORAI1, ORAI2, OSBPL1A, OSCAR, PAG1, PAK1, PAK2, PAK3, PDCD1, PDCD1LG2, PDIA3, PDPK1, PIANP, PIK3AP1, PIK3CA, PIK3CB, PIK3CD, PIK3R1, PIK3R2, PIK3R3, PILRA, PILRB, PJA1, PJA2, PLCG1, PLCG2, PPIA, PPL, PPP2CA, PPP2CB, PPP2R1A, PPP2R1B, PPP2R5A, PPP2R5B, PPP2R5C, PPP2R5D, PPP2R5E, PPP3CA, PPP3CB, PPP3R1, PRKACA, PRKACB, PRKACG, PRKCB, PRKCQ, PRKG1, PRKN, PRR5, PSMA1, PSMA2, PSMA3, PSMA4, PSMA5, PSMA6, PSMA7, PSMA8, PSMB1, PSMB10, PSMB11, PSMB2, PSMB3, PSMB4, PSMB5, PSMB6, PSMB7, PSMB8, PSMB9, PSMC1, PSMC2, PSMC3, PSMC4, PSMC5, PSMC6, PSMD1, PSMD10, PSMD11, PSMD12, PSMD13, PSMD14, PSMD2, PSMD3, PSMD4, PSMD5, PSMD6, PSMD7, PSMD8, PSMD9, PSME1, PSME2, PSME3, PSME4, PSMF1, PTEN, PTPN11, PTPN22, PTPN6, PTPRC, PTPRJ, PVR, RAB7A, RAC1, RACGAP1, RAET1E, RAF1, RAP1A, RAP1B, RAP1GAP, RAP1GAP2, RAPGEF3, RAPGEF4, RASGRP1, RASGRP2, RASGRP3, RBBP6, RBCK1, RBX1, RCHY1, REL, RELA, RICTOR, RILP, RIPK2, RLIM, RNF111, RNF114, RNF115, RNF123, RNF130, RNF138, RNF14, RNF144B, RNF182, RNF19A, RNF19B, RNF217, RNF220, RNF25, RNF34, RNF4, RNF41, RNF6, RNF7, RPS27A, SAR1B, SEC13, SEC22B, SEC23A, SEC24A, SEC24B, SEC24C, SEC24D, SEC31A, SEC61A1, SEC61A2, SEC61B, SEC61G, SELL, SEM1, SFTPD, SH2D1A, SH2D1B, SH3GL2, SH3KBP1, SH3RF1, SIAH1, SIAH2, SIGLEC1, SIGLEC10, SIGLEC11, SIGLEC12, SIGLEC5, SIGLEC6, SIGLEC7, SIGLEC8, SIGLEC9, SIPA1, SKP1, SKP2, SLAMF6, SLAMF7, SMURF1, SMURF2, SNAP23, SOCS1, SOCS3, SOS1, SPSB1, SPSB2, SPSB4, SPTBN2, SRC, STIM1, STUB1, STX4, SYK, TAB2, TAP1, TAP2, TAPBP, THEM4, TIRAP, TLR1, TLR2, TLR4, TLR6, TNFRSF14, TPP2, TRAF6, TRAF7, TRAIP, TRAT1, TREM1, TREM2, TREML1, TREML2, TREML4, TRIB3, TRIM11, TRIM21, TRIM32, TRIM36, TRIM37, TRIM39, TRIM4, TRIM41, TRIM50, TRIM63, TRIM69, TRIM71, TRIM9, TRIP12, TRPC1, TUBA1A, TUBA1B, TUBA1C, TUBA3C, TUBA3D, TUBA3E, TUBA4A, TUBA4B, TUBA8, TUBAL3, TUBB1, TUBB2A, TUBB2B, TUBB3, TUBB4A, TUBB4B, TUBB6, TUBB8, TYROBP, UBA1, UBA3, UBA5, UBA52, UBA6, UBA7, UBAC1, UBB, UBC, UBE2A, UBE2B, UBE2C, UBE2D1, UBE2D2, UBE2D3, UBE2D4, UBE2E1, UBE2E2, UBE2E3, UBE2F, UBE2G1, UBE2G2, UBE2H, UBE2J1, UBE2J2, UBE2K, UBE2L3, UBE2L6, UBE2M, UBE2N, UBE2O, UBE2Q1, UBE2Q2, UBE2R2, UBE2S, UBE2U, UBE2V1, UBE2V2, UBE2W, UBE2Z, UBE3A, UBE3B, UBE3C, UBE3D, UBE4A, UBOX5, UBR1, UBR2, UBR4, UFL1, ULBP1, ULBP3, UNKL, VAMP3, VAMP8, VASP, VAV1, VCAM1, VHL, WAS, WSB1, WWP1, XDH, YES1, YWHAB, YWHAZ, ZAP70, ZBTB16, ZNRF1, ZNRF2
Column: CTM2-12-e718-s001.xlsx-Table_S2-Unnamed_7
Caption: RNA‐seq results of A549 treated with vehicle or JQ1(2 μM) for 24 h (Table **S2**)  Table S2 Gene lists related to the JQ1 signatures  Click here for additional data file

Paper: PMC8792480
